Gene lists read by software from the paper's tables and supplementary files (Rummagene). Names were converted to human gene symbols, whatever the organism studied; row order is not kept.

Genes (1294): AAGAB AASS ABLIM1 ACBD4 ACE ACTA2 ACVRL1 ADAMTS10 ADAMTSL2 ADARB1 ADCY2 ADCY6 ADCY9 ADGRD1 ADGRF5 ADGRG6 ADGRL2 ADGRL3 ADGRL4 ADIRF ADRB1 AFAP1L1 AFDN AFF1 AFF3 AFG2A AFMID AGAP1 AGBL3 AIG1 AJAP1 AK9 AKAP10 AKAP11 AKAP19 AKAP7 AKT3 ALKBH1 ALPK3 ALS2CL AMER2 AMN1 AMY2B ANKAR ANKMY2 ANKRA2 ANKRD27 ANKRD33B ANXA3 AOPEP AP1S3 AP3M2 APBB2 APLN APOL1 APOL2 APOL3 APP AQP1 AR ARAP2 ARFGEF1 ARHGAP12 ARHGAP26 ARHGAP29 ARHGAP31 ARHGAP6 ARHGEF12 ARHGEF28 ARHGEF3 ARID2 ARID3A ARID3B ARK2C ARL6 ARMC2 ARMCX4 ARRDC2 ART1 ASCC1 ASCC3 ASIC2 ASNS ATE1 ATG10 ATG5 ATL1 ATP10D ATP2B4 ATP2C1 ATP6V0A1 ATXN3 AUH AUTS2 AVIL B3GALNT1 BAIAP2 BBC3 BBS9 BBX BCAR3 BCAS3 BCL2L1 BCL2L13 BCR BDP1 BEND4 BET1 BICD2 BIRC3 BMP2 BMPR2 BNIP3 BOLL BRAF BRD10 BRIP1 BTBD3 BTBD9 BTN3A1 BTN3A2 BTN3A3 BTNL9 C15orf61 C1GALT1 C1QTNF7 C2CD4C C2CD5 C2orf69 C4orf51 CA2 CA4 CA8 CABCOCO1 CABYR CACNA2D1 CACNB3 CACUL1 CADM2 CADPS2 CALCOCO2 CALD1 CAMKMT CAPN2 CAPS2 CAPZA2 CARS1 CASKIN2 CASP1 CASP7 CASZ1 CAV1 CAV2 CBFA2T3 CBX7 CC2D2A CCDC150 CCDC175 CCDC191 CCDC50 CCDC73 CCDC85C CCDC91 CCDC92 CCL28 CCNB3 CCNH CCNY CCPG1 CD82 CD83 CD9 CDC14A CDC42BPA CDH12 CDH13 CDH5 CDK14 CDKAL1 CDKL1 CDKL5 CDKN2A CDKN2B CELF4 CEP120 CEP128 CEP135 CEP162 CEP44 CEP76 CEP85L CFAP44 CFAP54 CFAP91 CFDP1 CFLAR CHAD CHCHD3 CHD1L CHD5 CHD6 CHFR CHL1 CHRM2 CHRM3 CHST1 CHST11 CHST2 CIITA CILK1 CIMAP1B CLASP2 CLCN5 CLDN5 CLEC4E CLIC5 CLOCK CLYBL CMTM7 CNNM2 COBLL1 COL25A1 COL4A2 COLEC10 COMMD10 COMTD1 COQ8A CORO2B COX17 CPEB3 CPEB4 CPED1 CPM CPQ CRADD CRBN CRMP1 CROT CRPPA CSAD CSF1 CSF2RB CSPP1 CSTF2 CTBP2 CTNND1 CUL4A CUL5 CWF19L2 CYB561 CYB5A CYB5R4 CYFIP1 CYLD CYP3A5 CYREN CYRIA DAAM1 DACH1 DAG1 DAPK3 DCAF7 DCBLD1 DCHS2 DDB2 DDI2 DDX60 DENND1A DENND2B DENND4A DENND4C DET1 DEXI DHRS3 DIP2B DIPK2B DIS3L2 DISP1 DLGAP4 DMPK DMTF1 DNAAF9 DNAH11 DNAJC1 DNAJC18 DNAL1 DNM3 DNPEP DOCK4 DOCK9 DORIP1 DPEP2 DPY19L3 DPYD DRAM1 DSEL DST DTNA DUSP19 DUSP22 DYM DYNC2H1 DYNC2I1 DYNC2LI1 DYRK1A DYRK2 EBF2 EDA EDA2R EDEM3 EDIL3 EDN2 EDNRB EEA1 EEPD1 EFCC1 EFL1 EFNB1 EFR3A EGFL7 EGFR EHBP1 EHD3 ELAPOR2 ELL2 ELOVL7 EMCN EML1 EML5 EMP2 ENC1 ENHO ENKD1 ENO2 ENOX2 ENPP1 ENPP4 ENTREP2 EPB41L2 EPC1 EPCIP EPHA3 EPN2 EPRS1 ERAP2 ERBIN ERC1 ERG ERICH4 ERMP1 ERO1A ERVMER34-1 ESR2 ESYT2 ETS1 ETV7 EXOC1 EXOC4 EXPH5 F2RL3 FADS3 FAF1 FAM111A FAM114A1 FAM117B FAM13A FAM221A FAM227B FAM24B FARS2 FAS FAXDC2 FBXL18 FBXL3 FBXL4 FBXO22 FBXO25 FBXO32 FBXO7 FBXO8 FER FERMT2 FGD5 FGF12 FHAD1 FHIP2A FHIT FHL1 FKBP5 FLT1 FLT4 FMNL2 FN3K FNDC3A FNIP2 FOXF1 FOXO3 FOXP2 FRMD5 FRRS1 FRY FSD1L FSTL4 FTO FUT1 FZD3 FZD4 GAB2 GABBR2 GALK2 GALNT1 GALNT14 GALNT18 GALNT8 GALNTL6 GAS2L3 GATA2 GBE1 GBP1 GBP3 GCLC GCLM GCOM1 GDAP1 GDF15 GHR GHRHR GLIPR1L1 GLIS2 GLP1R GLRA3 GLRX GLS GLUD1 GNA13 GNAQ GNG7 GNL1 GOT1 GPR68 GRIA4 GRIN2A GRM8 GSK3B GSTT2B GTF2H2 GTF2H2C GTPBP2 GUK1 GULP1 H6PD HDAC5 HDAC7 HECW2 HERC1 HERC3 HERC4 HERC6 HEY2 HIBCH HID1 HIP1 HIPK2 HIVEP2 HLA-DOA HLA-DQA1 HLA-DQA2 HLA-E HMGN4 HNRNPLL HPGD HS3ST3A1 HSD17B11 HSD17B12 HSPA4L HTT IARS1 IBA57 IDO1 IFIT2 IFIT3 IFNGR1 IFT140 IFT81 IFT88 IGF1R IGF2BP2 IGF2R IL15 IL1RAP IL1RAPL1 IL21R IL4R ILDR2 ILK ILKAP IMMP2L IMPG1 ING3 INPP5A INPP5K IQCH IQUB IRAG2 IRAK2 IRAK3 IRF1 IRS1 ITFG1 ITGA1 ITGA10 ITGA3 ITGA4 ITGB5 ITGBL1 ITIH5 ITM2A ITPRID1 JAK2 JCAD JDP2 JMJD1C KALRN KANSL1 KANSL1L KAT2B KAT6A KATNAL1 KBTBD3 KCNH5 KCNJ1 KCNN2 KCNQ1 KCTD2 KCTD3 KDM3A KDR KHDRBS2 KHDRBS3 KIAA0040 KIAA0232 KIAA0319L KIAA0513 KIAA1217 KIAA1328 KIAA1671 KIDINS220 KIF13A KIF21A KIF3A KITLG KLC1 KLF13 KLF7 KLF9 KLHL5 KLK1 KLK4 KLKB1 KMT2A LAMA5 LARP1B LARP6 LAYN LCA5 LCAT LETM2 LGR5 LHFPL6 LMBR1 LMBRD1 LMBRD2 LMO7 LNX1 LNX2 LOXHD1 LOXL2 LPIN1 LPIN2 LRP1B LRRC28 LRRC37B LRRC49 LRRC4B LRRFIP1 LRRIQ1 LRRN1 LTK LUZP1 LYPD6B LYPLAL1 LYSMD4 MACF1 MAFK MAGI2 MAK MALT1 MAML2 MAN2A1 MANBA MAP2 MAP2K5 MAP4 MAP4K2 MAP4K5 MAPK1 MAPK10 MAPKAP1 MAPKAPK5 MAPRE2 MARVELD2 MATK MAU2 MAX MBNL1 MBNL2 MBOAT2 MBP MCC MCPH1 MDGA2 ME1 MED13L MEF2A MEGF11 MEIS1 METTL15 MFSD12 MFSD6 MGAT3 MGAT4A MGAT5 MICA MICU1 MIDEAS MIGA1 MINDY2 MIPEP MIPOL1 MKLN1 MKNK1 MMEL1 MON2 MPHOSPH8 MPP3 MPPE1 MRPS9 MSANTD4 MSH4 MSI2 MSN MTERF4 MTIF3 MTMR2 MTPAP MTSS1 MXD4 MYEF2 MYEOV MYH9 MYLK MYLK4 MYO6 MYOZ2 N4BP2L2 N4BP3 NAIP NBAS NBEAL1 NCALD NCKAP1 NCKIPSD NCOA2 NCOA3 NDEL1 NDNF NDRG4 NEDD4 NEDD4L NEDD9 NEK3 NES NETO2 NEURL1B NEURL3 NFIA NFIX NFYC NHERF2 NHLRC2 NIN NIPAL3 NIPSNAP3B NLK NLRC5 NMD3 NME7 NOD2 NOS2 NOX1 NOX4 NOXRED1 NR1D2 NR2E3 NR3C1 NR3C2 NRG2 NRG3 NRG4 NRK NRP1 NSMCE2 NTN4 NTNG2 NTPCR NTRK3 NUAK2 NUB1 NUDT9 NUMB NUP133 OARD1 OAS1 OBSCN OCLN OGA OGFR OPHN1 OPTN OR1L8 OR9Q1 ORC3 OSBPL1A OSBPL6 OTOGL OTUD7A OTUD7B P2RX7 P2RY1 P4HTM PACS1 PAG1 PAK4 PALD1 PAM PAPSS2 PARD3 PARD3B PARP11 PARP12 PARP14 PARP8 PARP9 PATL2 PAWR PBX1 PCDH1 PCDH10 PCDH11X PCDH12 PCED1B PCGF5 PCMTD1 PCNX4 PDCD1LG2 PDCD6IP PDCL PDE1C PDE3B PDE5A PDE8A PDGFB PDLIM3 PDSS2 PDZD8 PDZK1 PDZRN3 PEAK1 PECAM1 PELI2 PER3 PEX3 PEX5L PHF10 PHF21A PHIP PHKB PHLDB1 PHLPP1 PICALM PID1 PIGC PIK3CA PIK3IP1 PIP5K1B PITPNM2 PKIA PKN1 PKP2 PLA2G4C PLAG1 PLAGL1 PLAT PLAU PLCD1 PLCL1 PLCL2 PLCXD3 PLEKHA1 PLEKHG1 PLEKHM3 PLS3 PLXNA2 PLXNC1 PMEPA1 PML PNPLA7 PODXL POF1B POLR2F PON2 POPDC2 POT1 POU6F1 PPCDC PPEF1 PPFIBP1 PPM1A PPM1H PPM1K PPP1R12B PPP1R17 PPP1R21 PPP3CC PPP6R3 PRDM1 PRELID2 PREP PREPL PREX1 PRICKLE2 PRKAB2 PRKCE PRKCH PRKG1 PRRG3 PRRG4 PRX PRXL2B PSD3 PSEN2 PSMA1 PSMF1 PTGR3 PTK2 PTPDC1 PXDN PXN QDPR QKI R3HCC1 R3HCC1L RAB11A RAB12 RAB1A RAB28 RABGAP1 RABGAP1L RAD51B RAD9A RAG1 RAI14 RALA RALGAPA1 RAPGEF2 RAPGEF5 RAPGEFL1 RARB RARS2 RASA1 RASAL2 RASSF2 RASSF8 RBFOX2 RBM17 RBM33 RBMS1 RCL1 RCOR3 RCSD1 REC8 REDIC1 REEP3 REL RELCH RELL2 RFLNB RFX2 RFX3 RFX7 RGL1 RGL3 RGMB RGS6 RGS9 RHOBTB1 RIC1 RICTOR RILPL2 RIN2 RIOK3 RIPPLY3 RMC1 RMND5A RMND5B RNF115 RNF152 RNF19A RNF207 RNF213 RNF24 RNF38 RNLS RNPEP ROBO2 ROBO4 RPN1 RPS6KA2 RRAS RSAD2 RTN1 RTP4 RUNDC1 RYBP S100A4 SACS SAMD12 SAMD4A SAMD9L SASH1 SBF2 SCARB1 SCIN SCLT1 SCN2A SCUBE1 SCUBE3 SEC14L1 SEC22A SEC22C SEC61A2 SECISBP2 SEMA3A SEMA3C SEMA3E SEMA6A SEMA7A SEPTIN10 SEPTIN4 SEPTIN8 SERP2 SERPINB1 SERPINB6 SERPINE1 SESN1 SESTD1 SETD4 SETD7 SFXN3 SGK1 SGMS1 SGSM1 SH2D3C SH2D4B SH3BP4 SH3BP5 SH3RF1 SH3RF3 SHANK3 SHC2 SHROOM2 SIN3B SIPA1L2 SIRPA SKIL SLAIN1 SLC10A7 SLC12A2 SLC14A1 SLC17A5 SLC22A23 SLC25A13 SLC27A3 SLC2A1 SLC2A10 SLC2A12 SLC2A13 SLC2A9 SLC30A9 SLC36A1 SLC39A11 SLC44A1 SLC45A2 SLC49A4 SLC6A15 SLC6A16 SLC9A9 SLCO2A1 SLCO3A1 SLCO4A1 SLFN11 SLITRK2 SLK SMC4 SMCHD1 SMIM14 SMPD3 SMTNL1 SMURF2 SMYD3 SNRK SNTB1 SON SORBS1 SORBS2 SORBS3 SORT1 SOS1 SOSTDC1 SOX10 SP100 SP4 SPARC SPARCL1 SPART SPATA6 SPATS2L SPG11 SPMIP2 SPOCK2 SPON2 SPPL2A SPRED2 SPTBN1 SQOR SRD5A1 SRGAP1 SRRM2 SSBP2 ST6GALNAC3 ST8SIA4 STAG1 STARD13 STARD4 STARD8 STARD9 STAT1 STAT4 STC2 STIM2 STK24 STK4 STN1 STOML1 STON1-GTF2A1L STPG1 STPG2 STX2 STX7 STXBP6 SUCLG2 SULT1C2 SUMF1 SUSD6 SWT1 SYNE1 SYNE2 SYNM SYNPO2 SYT1 SYT11 TAB1 TACC2 TAF3 TAF7 TAFA1 TAL1 TANC1 TBC1D1 TBC1D19 TBC1D2 TBC1D20 TBC1D22A TBC1D32 TBC1D5 TBK1 TBX2 TBX3 TBXAS1 TCAF2 TCF12 TCF7 TCP11L2 TCTN2 TDP2 TDRD7 TDRKH TDRP TENM1 TESK2 TFB1M TGFB2 TGFBR1 TGFBR3 THADA THRA THRB THSD4 TJP1 TLE1 TLE4 TLR3 TM7SF3 TMCC1 TMCC2 TMEM132C TMEM135 TMEM140 TMEM168 TMEM184B TMEM204 TMEM229B TMEM242 TMEM26 TMEM47 TMEM51 TMEM62 TMEM67 TMEM94 TMEM9B TMOD2 TMOD3 TMTC2 TMTC3 TNFAIP8 TNFRSF11B TNFRSF14 TNR TNRC6A TNRC6B TNXB TOGARAM1 TOLLIP TP63 TPCN1 TPK1 TPO TPTEP2-CSNK1E TRAF6 TRERF1 TRIB3 TRIM24 TRIM26 TRIM33 TRIM56 TRNP1 TRPC1 TSC1 TSEN15 TSHZ1 TSKU TSPAN12 TSPAN14 TSPAN15 TSPAN4 TTC12 TTC17 TTC3 TTYH2 TUBA8 TUBD1 TUSC3 TXLNB TXNRD1 TYRO3 U2SURP UACA UBE2E1 UBE2H UBE2Q2 UBR2 ULK3 ULK4 UMAD1 UNC13B UNC80 UPP2 USP12 USP13 USP15 USP31 USP46 USP53 USP54 USP9Y UVSSA VAPB VASN VAT1 VAV3 VCL VEGFD VIPR1 VPS13B VPS13C VPS26C VPS37A VPS41 VPS53 VTI1A WARS1 WASF2 WASHC3 WASHC5 WBP4 WDFY1 WDPCP WDR19 WDR20 WDR27 WDR41 WDR48 WDR7 WNT5B WRNIP1 WWC3 WWOX XAF1 XKR6 XKRX XPC XPOT XRN1 XRRA1 YARS1 YPEL1 YPEL4 ZBTB16 ZBTB20 ZBTB46 ZC2HC1A ZC3H12C ZC3H6 ZC3HAV1 ZC3HAV1L ZCCHC14 ZDHHC14 ZDHHC20 ZEB1 ZER1 ZFAND3 ZFAND6 ZFHX3 ZFPM2 ZFYVE28 ZMIZ1 ZNF208 ZNF219 ZNF229 ZNF331 ZNF362 ZNF366 ZNF397 ZNF407 ZNF440 ZNF490 ZNF512 ZNF521 ZNF532 ZNF549 ZNF569 ZNF578 ZNF618 ZNF710 ZNF721 ZNF727 ZNF761 ZNF765 ZNF813 ZNF827 ZNF836 ZNFX1 ZNRF1 ZSWIM6
Column: media-21.xlsx-up_2-feature

Genes (1599): A4GALT ABCB6 ABCC8 ABCF2 ABHD14B ABLIM1 ACE ACKR1 ACKR3 ACKR5 ACO1 ACTB ACTG1 ACTL10 ACVRL1 ADAM23 ADGRF5 ADGRG6 ADGRL2 ADGRL4 ADIPOR2 ADIRF ADM ADM5 ADRB1 ADRM1 ADSL AFAP1L1 AFDN AFF3 AGGF1 AGT AHR AJAP1 AJUBA AKAP12 AKNAD1 AKR1C3 AKT1S1 AKT3 ALDH4A1 ALDOA ALDOC ALOX12 AMER2 AMOTL1 ANAPC11 ANG ANGPT2 ANKHD1 ANKRD13B ANKRD37 ANO2 ANXA10 ANXA3 AOC2 AP3M2 APOD APOL3 APP APRT AQP1 ARAP3 ARF3 ARF5 ARGLU1 ARHGAP12 ARHGAP19 ARHGAP23 ARHGAP29 ARHGAP31 ARHGEF10 ARHGEF12 ARHGEF15 ARHGEF18 ARL2 ARL4A ARL5B ARL6 ARL6IP1 ARLN ARPC1A ARPC4 ART4 ASPRV1 ASRGL1 ATF7 ATOX1 ATP5F1D ATP5F1E ATP5MC1 ATP5MC3 ATP5MF ATP5MG ATP5MJ ATP5MK ATP5PD ATP5PF ATP5PO ATP6V0C ATP6V1F ATP7A ATP7B ATXN1L ATXN3 AURKAIP1 AVIL AWAT1 B2M B3GALNT1 BABAM1 BACC1 BACE2 BAG3 BANF1 BBLN BBS5 BCAP29 BCAR1 BCAR3 BCKDHA BCL6B BCR BDKRB2 BEND5 BEND7 BEX1 BEX3 BKGD BLOC1S1 BLOC1S3 BLOC1S6 BMPR2 BMX BNC1 BOLA2B BORCS7 BORCS8 BRINP1 BRK1 BSCL2 BST2 BTBD3 BTF3 BTNL8 BTNL9 BUD31 BZW1 C11orf42 C12orf57 C16orf78 C18orf32 C18orf54 C19orf53 C1QBP C1QTNF3 C1orf50 C22orf39 C2CD4B C6orf141 C8orf82 CA4 CABP5 CADPS2 CALCRL CALM2 CAMSAP2 CAMTA1 CAPN11 CAPN14 CAPNS1 CAPZA2 CARD10 CARD16 CARHSP1 CASKIN2 CATSPERH CAV1 CAV2 CAVIN1 CAVIN2 CAVIN3 CBX2 CBY3 CCDC144A CCDC50 CCDC68 CCDC71 CCDC85A CCL14 CCL21 CCL23 CCNY CCRL2 CCT7 CD109 CD151 CD200 CD300LG CD34 CD59 CD74 CD81 CD9 CD93 CD99 CDC42BPA CDH5 CDK2AP1 CDKL1 CDKN1A CDKN1C CEACAM1 CEP112 CES5A CFAP298 CFI CFL1 CFLAR CGRRF1 CHCHD2 CHCHD5 CHKB CHL1 CHMP1B CHMP2A CHMP3 CHMP4A CHN1 CHRM3 CHURC1 CIAO2B CIART CKLF CLCA2 CLCC1 CLCF1 CLDN11 CLDN5 CLDND2 CLEC14A CLEC1A CLEC3B CLEC4M CLIC1 CLIC2 CLIC4 CLN5 CLN8 CLTB CLU CNKSR3 CNN3 CNOT7 CNPY2 CNRIP1 CNTNAP3 CNTNAP3B COA3 COA8 COBLL1 COMMD3 COMMD6 COMMD7 COPS5 COPS9 COX14 COX16 COX17 COX4I1 COX5A COX5B COX6A1 COX6B1 COX6C COX7A1 COX7A2 COX7B COX7C COX8A COXFA4 CPAMD8 CPE CPNE8 CRB2 CRIP2 CRP CRPPA CRYBG3 CSGALNACT1 CSNK1E CSNK2B CSRP2 CST3 CST6 CSTB CTDNEP1 CTNNAL1 CTNND1 CTSD CTTNBP2NL CX3CL1 CYB561D2 CYB5A CYB5R5 CYBB CYP26B1 CYTL1 CYYR1 CZIB DAAM1 DAB2 DAB2IP DACH1 DAD1 DAND5 DAZAP2 DBI DBNDD2 DCAF11 DCTN1 DCTN3 DCTN6 DCTPP1 DDX19B DDX39B DEPDC5 DEPP1 DGKE DHODH DHRS7 DIPK1B DIPK2B DISP1 DKK2 DLGAP2 DLL4 DMAC2 DNAJA1 DNAJB4 DNAJC1 DNAJC8 DNAL4 DNM3 DNPEP DOC2B DOCK1 DOCK6 DOCK9 DOK4 DPM3 DSP DTD2 DTX1 DUSP23 DUSP6 DYNLL1 DYNLT2B DYNLT5 EBF3 ECE1 ECSCR EDN1 EDNRB EEF1A1 EEF1AKMT3 EEF1AKMT4 EEF1B2 EEF1G EFCC1 EFNA1 EFNA3 EFNA4 EFNB1 EFNB2 EGFL7 EGFL8 EHD2 EID3 EIF1 EIF1B EIF3F EIF3I EIF3K EIF5A EIF6 ELAPOR2 ELK3 ELK4 ELOB ELOC EMC4 EMCN EMG1 EMID1 EML1 EMP2 ENG ENTREP2 ENY2 EPAS1 EPB41L2 EPB41L4A EPHA7 EPN2 ERCC5 ERF ERG ERH ERICH4 ERO1A ERV3-1 ESAM ESD ESM1 ESR2 ETS1 EXOC4 EXOC5 EXOC6 EXOC8 EXOSC3 F2RL3 F8 FABP4 FABP5 FAM107A FAM110D FAM124A FAM171A1 FAM219A FAM241A FAM3D FAM53B FAT4 FATE1 FAU FAXDC2 FBXL14 FBXL7 FCN3 FDX2 FEN1 FERMT2 FGD5 FGF6 FHL1 FIP1L1 FIS1 FJX1 FKBP11 FKBP1A FLCN FLNC FLT1 FLT3LG FLT4 FMC1 FNBP1L FNIP1 FOXC1 FOXC2 FOXF1 FPGT FRYL FSCN1 FSTL4 FTSJ1 FUT1 FXN FXYD6 FXYD6-FXYD2 FZD4 FZD6 GABARAP GABARAPL1 GABARAPL2 GABRP GADD45GIP1 GALNT18 GALT GAPDH GARRE1 GATA2 GATA6 GBP1 GBP4 GDF7 GEMIN7 GET4 GFOD1 GFOD2 GIMAP1 GIMAP6 GIMAP7 GIMAP8 GIPC2 GJA1 GJA4 GJC2 GLO1 GNA14 GNAT3 GNB4 GNG11 GNG12 GNG5 GOSR2 GPER1 GPM6A GPR146 GPR4 GPR83 GPRC5B GRAP GRAPL GRB10 GRIP2 GRM8 GRPEL2 GRWD1 GSTP1 GTF2H5 GUK1 H2AC18 H2AC19 H2AZ1 H3-3A H3-3B HAPLN3 HAUS3 HBQ1 HCN3 HDGFL3 HECW2 HEXA HEY1 HHEX HIF3A HIGD1A HIGD2A HINT1 HINT2 HLA-A HLA-B HLA-C HLA-DMA HLA-DPA1 HLA-DQA1 HLA-DQB1 HLA-DRA HLA-DRB1 HLA-DRB5 HLA-E HMBOX1 HMCN2 HNRNPA0 HNRNPUL2 HOMER3 HOXA4 HOXA5 HOXA7 HOXB4 HOXB6 HOXD10 HOXD3 HOXD8 HOXD9 HP HPGD HR HRCT1 HSD11B1L HSPA12B HSPA14 HSPA1A HSPB1 HSPB8 HSPE1 HYAL2 HYPK ICAM2 ID1 ID3 IDO1 IER3IP1 IFI27 IFI6 IFIT1 IFIT2 IFIT3 IFITM1 IFITM2 IFITM3 IFNAR2 IFT80 IGF1R IGFBP4 IGFBP7 IHH IL15RA IL18BP IL2RG IL32 IL33 IL33R IL3RA IL4R IL6ST IL7 ILDR2 INKA1 INMT INO80C INPP1 INSL6 INSYN2A IRF2BPL ISG15 ITGA1 ITGA5 ITGA9 ITGAV ITGB1 ITGB3 ITGB4 ITM2A ITM2B ITPRIPL2 JAG1 JAGN1 JAM2 JAM3 JCAD JUN JUNB KALRN KANK3 KAT6A KBTBD11 KCNIP1 KCNN2 KCNN3 KCTD12 KCTD3 KDELR2 KDM4A KDR KHDRBS2 KIAA1217 KIAA1671 KL KLF10 KLF2 KLF7 KLF8 KLF9 KLHL14 KLHL3 KLHL4 KLHL5 KRABD2 KRT222 KRTCAP2 LAGE3 LAMTOR5 LAP3 LAYN LCN6 LDB2 LDOC1 LEPR LEPROT LGALS1 LGALS14 LHFPL6 LHX2 LHX4 LIFR LIMA1 LIMD2 LIN37 LIPT1 LMO2 LMOD2 LOXL2 LRATD2 LRCH1 LRCOL1 LRG1 LRP10 LRRC1 LRRC32 LRRC38 LRRC49 LRRC8C LRTOMT LSM3 LUZP1 LY6E LY6H LY6K LY75 LYNX1 LYSMD2 LYVE1 MAFF MAGED2 MAGI1 MANSC1 MAP2 MAP3K11 MAP4K5 MARCKS MARCKSL1 MARS2 MAST4 MATN2 MBOAT2 MCC MCF2L MDK MDP1 MEA1 MED26 MEF2A MEF2C MEIS1 MEIS2 MFAP3 MFNG MGAT3 MGAT4C MGP MGST2 MGST3 MICOS10 MICOS13 MID1 MID2 MIDEAS MIEN1 MIER2 MIF MKLN1 MMP16 MMRN1 MMRN2 MOB2 MOB4 MOCS2 MPDZ MPV17L MPZL2 MRFAP1 MRPL12 MRPL13 MRPL17 MRPL30 MRPL33 MRPL34 MRPL38 MRPL40 MRPL43 MRPL51 MRPL52 MRPL54 MRPL57 MRPS17 MRPS21 MRPS24 MRPS28 MRPS33 MRTFB MSN MSRB3 MT1E MT1G MT1M MT1X MTLN MYCN MYCT1 MYL12A MYL12B MYL6 MYO6 MYZAP MZT2B NAA10 NAA38 NAA80 NACA NACA2 NAXE NCK1 NCKAP1 NCOA3 NDNF NDRG4 NDUFA1 NDUFA11 NDUFA12 NDUFA13 NDUFA2 NDUFA3 NDUFA6 NDUFA8 NDUFA9 NDUFAF3 NDUFB1 NDUFB11 NDUFB2 NDUFB3 NDUFB4 NDUFB7 NDUFB8 NDUFC1 NDUFC2 NDUFS5 NECTIN3 NEDD4 NEDD8 NEDD9 NEK3 NEURL1B NFIA NFIB NGRN NHERF2 NHP2 NICOL1 NMD3 NME1 NME2 NME4 NMI NNMT NOP10 NOP2 NOP53 NOS1 NOTCH4 NOVA2 NPDC1 NPFFR2 NPHP3 NPHS2 NPR3 NQO1 NR2F2 NR3C2 NR4A1 NR5A2 NRG3 NRN1 NRROS NSA2 NSMCE3 NT5E NTS NUP62 NUPR2 NUTF2 NUTM2D NXN NYAP1 OARD1 OAZ1 OCLN OLFM1 OMA1 OPTN OR2A1 ORMDL2 OSBPL10 OSMR OST4 OVCA2 PABIR1 PAFAH1B3 PAGR1 PAK4 PALD1 PALM PALM2AKAP2 PALMD PAM PAPOLA PAPSS2 PAQR8 PARD3 PARD6G PARK7 PARL PARVB PBOV1 PCBD1 PCDH1 PCDH12 PCDH17 PCDHB3 PCDHB4 PCDHGA5 PCDHGB6 PCDHGB7 PCGF2 PCMTD2 PCSK6 PCTP PDCD6IP PDCL PDE1C PDE2A PDE7B PDGFA PDGFB PDLIM1 PDLIM2 PDLIM5 PDPN PEA15 PEAR1 PECAM1 PEDS1 PELO PET100 PEX12 PEX19 PFN1 PGAP4 PGM5 PGRMC1 PHF24 PHLDA1 PIGBOS1 PIGS PIK3C2A PIK3C2B PITPNM2 PKHD1L1 PKIG PKP4 PLA1A PLA2G4C PLAAT4 PLAT PLCB4 PLCXD3 PLEKHA1 PLEKHG1 PLEKHO2 PLIN1 PLOD2 PLS3 PLSCR4 PLVAP PM20D1 PMF1 PODXL POF1B POLD4 POLE4 POLR2F POLR2I POLR2K POLR2L POMP PON2 POP7 POSTN PPAN PPDPF PPEF1 PPFIBP1 PPIA PPIB PPIC PPP1R17 PPP1R2B PPP2CA PPP3CC PPP3R1 PRB3 PRCP PRDM11 PRDX1 PRDX2 PRDX3 PRDX5 PRELID1 PRELID2 PREX2 PRICKLE2 PRKAR1B PRKCE PRKCH PRKD3 PROCR PROS1 PROX1 PRPSAP1 PRSS23 PRSS27 PRSS48 PRSS53 PRX PRXL2A PSENEN PSMA1 PSMA2 PSMA6 PSMB10 PSMB3 PSMB4 PSMB6 PSMB8 PSMB9 PSMD9 PSME1 PSME2 PTGDS PTH PTK2 PTMA PTPMT1 PTPN14 PTPRB PTPRK PTPRM PTPRR PTRHD1 PTTG1IP PXDN PXMP2 PXN PYCR2 PYURF QKI RAB11A RAB11FIP5 RAB13 RAB5C RACK1 RAI14 RALA RALGAPA2 RAMAC RAMP2 RAMP3 RAN RAPGEF2 RAPGEF4 RAPGEF5 RASAL2 RASD2 RASGRP3 RASSF9 RAVER2 RBFA RBFOX2 RBIS RBM12 RBM27 RBM48 RBM7 RBMS2 RBMS3 RBMXL1 RBP1 RBP7 RCN1 RDH5 RDX REC114 REEP1 REEP3 RELN REPIN1 REXO2 RFK RFX3 RGCC RGMB RGPD5 RGS3 RGS7BP RHOB RHOC RHOJ RHOXF1 RNASE1 RNASEK RND1 RNF103 RNF11 RNF144A RNF181 RNF6 ROBO4 ROM1 ROMO1 RPA4 RPGR RPL10 RPL10A RPL11 RPL12 RPL13 RPL13A RPL14 RPL15 RPL17 RPL18 RPL18A RPL19 RPL21 RPL22 RPL22L1 RPL23 RPL23A RPL24 RPL26 RPL26L1 RPL27 RPL27A RPL28 RPL29 RPL3 RPL30 RPL31 RPL32 RPL34 RPL35 RPL35A RPL36 RPL36A RPL36AL RPL37 RPL37A RPL38 RPL39 RPL4 RPL41 RPL6 RPL7 RPL7A RPL8 RPL9 RPLP0 RPLP1 RPLP2 RPP14 RPP21 RPS10 RPS11 RPS12 RPS13 RPS14 RPS15 RPS15A RPS16 RPS17 RPS18 RPS19 RPS19BP1 RPS2 RPS21 RPS23 RPS24 RPS25 RPS26 RPS27 RPS27A RPS28 RPS29 RPS3 RPS3A RPS4X RPS4Y1 RPS5 RPS6 RPS6KA2 RPS7 RPS8 RPSA RRAGA RRAS RSAD2 RTL10 RTN1 RTN4 RTP4 RUNX1T1 RWDD1 RWDD3 RXFP1 RXRG S100A10 S100A11 S100A13 S100A16 S100A3 S100A4 S100A6 S1PR1 SAMD12 SAP18 SASH1 SATB1 SBDS SCAND1 SCARB1 SCG3 SCHIP1 SCLY SCN3A SCN3B SCN9A SDCBP2 SDHAF1 SDHD SEC14L1 SEC61G SELENOH SELENOM SELENON SELENOW SELP SEM1 SEMA3A SEMA3D SEMA3G SEMA4C SEMA6A SEPTIN10 SEPTIN4 SERF2 SERINC1 SERINC3 SERPINA10 SERPINB6 SERPINB9 SERPING1 SERTAD1 SF3B5 SF3B6 SGK1 SH2D3C SH3BGRL2 SH3BGRL3 SH3BP5 SH3D19 SH3GLB1 SH3RF3 SHANK3 SHC1 SHC2 SHE SHISA2 SHISAL1 SHROOM2 SHROOM4 SIVA1 SKAP2 SKIDA1 SKP1 SLC10A6 SLC16A11 SLC17A6 SLC25A10 SLC25A5 SLC25A51 SLC26A2 SLC26A4 SLC30A2 SLC33A1 SLC35A3 SLC35E1 SLC35F6 SLC35G2 SLC39A3 SLC3A2 SLC48A1 SLC5A3 SLC5A4 SLC60A1 SLC6A4 SLCO2A1 SLCO4A1 SMAD1 SMAD6 SMAD9 SMARCE1 SMDT1 SMIM15 SMIM26 SMIM7 SMLR1 SMOC1 SNCAIP SNCB SNCG SNRPB SNRPC SNRPD2 SNRPF SNRPG SNTG2 SNU13 SNURF SOCS2 SOCS3 SOD2 SORBS1 SOSTDC1 SOX17 SOX18 SOX7 SOX8 SPAAR SPACA5 SPARC SPARCL1 SPATA13 SPATA31F3 SPCS1 SPCS3 SPIN3 SPNS2 SPR SPTBN1 SPTSSA SRI SRP14 SRPX SSBP2 SSNA1 SSR4 SSTR1 ST6GALNAC3 ST8SIA6 STAB2 STAU2 STC1 STC2 STK32B STMN1 STOM STOML2 STPG2 STX16 STXBP6 SUGT1 SULF2 SULT1C4 SULT1E1 SUMO2 SUN1 SURF1 SV2B SWI5 SYN3 SYNE1 SYNE2 SYNJ2BP SYNPO SYP SYPL1 SYS1 TAF9 TAGLN2 TAL1 TAL2 TAMALIN TANC1 TAP1 TAP2 TARDBP TAS2R4 TATDN2 TBC1D15 TBC1D9 TBCB TBCEL TBX1 TBX3 TCAF2 TCEAL9 TCF4 TCIM TCP11L2 TDRD10 TEAD2 TEAD4 TEK TFF3 TFPI TFPI2 TGFBR2 TGFBR3 TGM2 TGM5 THAP10 THAP11 THAP5 THBD THEM6 THSD1 THSD4 THSD7A TIA1 TIE1 TIMM10 TIMM8B TIMP3 TINAGL1 TJP1 TJP2 TLE1 TLL1 TLNRD1 TLR3 TLR4 TM4SF1 TM4SF18 TMA7 TMBIM4 TMED7 TMEM100 TMEM109 TMEM115 TMEM123 TMEM135 TMEM141 TMEM14B TMEM14C TMEM170A TMEM179B TMEM184B TMEM204 TMEM205 TMEM255B TMEM256 TMEM258 TMEM42 TMEM47 TMEM50A TMEM59 TMEM80 TMEM91 TMOD1 TMSB10 TMSB4X TMTC1 TMX2 TNFAIP1 TNFRSF10C TNFRSF10D TNFRSF12A TNFSF10 TNS2 TOMM22 TOMM5 TOMM7 TOX2 TP53I11 TPI1 TPM3 TPO TPT1 TRAM1L1 TRAPPC1 TRAPPC2B TRIB2 TRIL TRIML1 TRIQK TRMT112 TRMT9B TSKU TSNAX TSPAN11 TSPAN12 TSPAN15 TSPAN18 TSPAN7 TSPAN9 TSPEAR TSTD1 TTC28 TUBA1B TUBB TUBB3 TUSC3 TUT1 TWF2 TXN TXNDC17 TXNIP TXNL4B U2AF1L4 UACA UBA52 UBD UBE2J1 UBE2W UBL5 UFC1 ULBP1 ULBP2 UNC5A UQCR10 UQCR11 UQCRB UQCRFS1 UQCRQ UROD USP31 VAMP2 VAMP3 VAMP5 VANGL2 VAPA VAT1 VCAM1 VEGFC VIP VIPR1 VKORC1 VMA22 VPS33A VPS33B VTN VWF WARS1 WBP1 WDR83OS WFS1 WNT2B WWC3 WWTR1 YBX3 YES1 YIPF3 YWHAH ZBED1 ZBED6 ZBTB10 ZBTB16 ZBTB20 ZBTB46 ZBTB8A ZC3H10 ZC3H11A ZC3H12A ZDHHC14 ZEB1 ZFP91 ZFPM2 ZHX1 ZMAT2 ZNF223 ZNF23 ZNF280D ZNF37A ZNF410 ZNF423 ZNF436 ZNF443 ZNF503 ZNF506 ZNF511 ZNF521 ZNF544 ZNF551 ZNF559 ZNF576 ZNF580 ZNF581 ZNF585A ZNF608 ZNF626 ZNF655 ZNF664 ZNF670 ZNF700 ZNF713 ZNF716 ZNF747 ZNF764 ZNF772 ZNF816-ZNF321P ZNF829 ZNF835 ZNF841 ZNF888 ZNHIT2 ZSCAN4
Column: media-21.xlsx-down_3-feature

Paper: PMC7924267 (part 2 of 11)
